Gene lists read by software from the paper's tables and supplementary files (Rummagene). Names were converted to human gene symbols, whatever the organism studied; row order is not kept.

Genes (6): BAG6, C6orf47, CLIC1, GPANK1, MSH5, PRB3
Column: Table__6.docx-0-Code

Paper: PMC13547269
